Source: Rummagene, which extracts columns of genes from supplementary tables. Genes are given as human symbols even where the study used another organism, and not in the table's order.

Genes (156): PACRGL SLC2A9 SH3BP2 FBXL5 PDS5A LAP3 KLF3 TMEM156 UBE2K ADRA2C CCDC149 EVC SLIT2 CPLX1 STX18 SLC30A9 ZBED11 STIM2 WDR1 TNIP2 SLC34A2 TLR1 IDUA ARAP2 ACOX3 HTRA3 PPARGC1A TEC GNPDA2 TLR10 NKX3-2 ZBTB49 CNGA1 AFAP1 KLB ZCCHC4 GUF1 LCORL ANAPC4 LRPAP1 DHX15 CORIN SH3TC1 RAB28 ZNF595 RNF212 ZNF721 SLBP FGFBP2 NCAPG SEL1L3 CD38 RNF4 UGDH FAM193A S100P LETM1 TADA2B NOP14 ADD1 CTBP1 QDPR TACC3 FAM53A C1QTNF7 MAEA ZNF718 HS3ST1 FGFRL1 DCAF16 CFAP184 TAPT1 ATP8A1 JAKMIP1 COMMD8 SORCS2 PGCKA1 TMEM128 RFC1 PPP2R2C LYAR PROM1 TMEM33 SLC26A1 ZNF141 NICOL1 SPON2 SLC75A1 GAK SEPSECS TXK ABLIM2 UCHL1 MED28 DOK7 POLN WDR19 N4BP2 WFS1 RHOH RGS12 KIAA0232 GRPEL1 HAUS3 KLHL5 PGM2 LGI2 MYL5 TMEM175 GRK4 TLR6 FGFBP1 CYTL1 ZNF518B NFXL1 CPEB2 TBC1D19 RPL9 DGKQ ZFYVE28 STK32B LDB2 TBC1D1 TMEM129 ZNF732 PCDH7 PDE6B TBC1D14 MRFAP1L1 HTT SOD3 RELL1 LIMCH1 BST1 PCGF3 CC2D2A KCNIP4 NIPAL1 FGFR3 RBPJ MXD4 PI4K2B MSX1 MAN2B2 CRMP1 ASPNAT CPZ NSUN7 RBM47 EVC2 PIGG FAM114A1 MRFAP1 LIAS APBB2 ATP10D
Column: mmc2.xlsx-S1B-Gene; mmc2.xlsx-S1D-Gene

Genes (155): FAM53A GNPDA2 CCDC149 ACOX3 STX18 ADD1 PCDH7 TLR6 GRK4 CYTL1 CFAP184 ARAP2 C1QTNF7 KIAA0232 DOK7 FGFBP1 TBC1D1 CC2D2A KLF3 SEL1L3 AFAP1 TXK GRPEL1 CD38 ZBED11 SLBP PGM2 SLC2A9 ZCCHC4 HAUS3 RPL9 LIAS GUF1 PCGF3 LRPAP1 SLC75A1 TLR10 ATP8A1 NICOL1 ZNF718 PIGG CPZ QDPR COMMD8 EVC MRFAP1 SLC34A2 MYL5 RBM47 FGFRL1 MAN2B2 SLC30A9 ZNF141 WDR1 ABLIM2 PACRGL RFC1 TAPT1 ZBTB49 ZNF518B TMEM156 NKX3-2 GAK NCAPG SORCS2 FBXL5 APBB2 MRFAP1L1 PGCKA1 SEPSECS PDS5A LCORL MED28 ZNF595 LGI2 ZNF732 HTRA3 WFS1 ANAPC4 KLHL5 FAM114A1 SPON2 CPEB2 TNIP2 STK32B N4BP2 HS3ST1 FAM193A RAB28 SH3BP2 JAKMIP1 TLR1 POLN LIMCH1 SH3TC1 NFXL1 CPLX1 PDE6B UGDH TBC1D14 TEC SLC26A1 RNF4 CTBP1 WDR19 RHOH TADA2B TACC3 STIM2 NSUN7 TMEM128 BST1 TMEM129 S100P PROM1 LETM1 TBC1D19 HTT LYAR NIPAL1 MXD4 CNGA1 CORIN KLB ZNF721 FGFR3 IDUA PPARGC1A EVC2 UCHL1 SLIT2 ADRA2C RNF212 ZFYVE28 PPP2R2C DGKQ ATP10D DHX15 MAEA PI4K2B MSX1 LDB2 CRMP1 NOP14 RGS12 RELL1 TMEM33 TMEM175 UBE2K SOD3 FGFBP2 ASPNAT LAP3 DCAF16 RBPJ
Column: mmc2.xlsx-S1B-ensembl_gene_id; mmc2.xlsx-S1D-ensembl_id

Genes (7): C5 C4A C9 C3 C6 C2 C7
Column: mmc3.xlsx-S2A-Timing_table-Event

Genes (1854): OASL PKDCC ANO1 NKG7 LAPTM5 SOBP SEMA6D TNFRSF21 RRBP1 TGM2 ESCO1 BNIP3L MYL9 TAGLN BMAL2 IL1B AKAP12 TNFSF15 BCL7A HHEX TIPE1 PLA2R1 CD9 KLK6 ANGPT1 MCUB SLC1A2 PHLDB1 ERO1B SPDL1 TUBB2B GNA15 AXL SLC28A3 NECTIN4 PTX3 PREX2 SRGN GYPC C5AR2 LILRA5 RBMS3 PDIA5 NBEA MMP2 EMILIN1 ZNF331 RAPGEF5 SOX4 CYB5D1 ZNF385D ADAM28 CCND2 ZCCHC3 HIF3A LY6D ETV3 YWHAH TCTN3 CLEC7A LRRC8C SFRP1 KLK7 ADRA2B FAM161A CD302 MX1 SLC7A7 AR LRATD2 TTC6 FLNC THBS2 SAA2 ESR1 CTSW DNAJC14 AOAH SRGAP1 SLC1A3 RBM43 ECM1 UBE2C BICC1 SPHK1 PHLDB2 ALB APOBEC3A ADAM12 ZNF689 CD52 DST DLC1 SCUBE2 FTO HAMP POFUT4 CMTR2 IFIT2 TFAP2B PLVAP CDYL2 LGMN H1-2 PHGR1 MATK WASHC2A MEST RPS6KA1 FOXP3 GAS2L3 SRF LONRF3 ENHO KLRC4 JAG2 CXADR LPL UCP2 CCDC3 HLA-DQB2 CPXM2 SMTN IFITM3 DNAJC18 ACKR1 SEZ6L2 ADM DRC9 TMEM47 WDFY4 MPEG1 TACC2 NRIP3 CCDC80 SERPINF1 CDH12 IRF8 FGFBP1 SCN3B RNASE4 HSPG2 EMCN FCRL6 SH3BGRL2 BICD1 DCDC2 KLRF1 CALML5 LMO2 DSC2 CAMK2D TBX6 PLXNC1 HLA-DMB PDGFRL VCAM1 NUSAP1 SIPA1L2 C1orf54 SLAMF7 PRKAA2 SNCA S100A4 ZC3H12C GPNMB KMO CNKSR3 B2M CTSC EDNRB TREM2 SLC11A1 EBF1 GRK3 ALG1L2 NR2F2 CTHRC1 ARHGEF10 PM20D2 PALD1 RNF180 DIPK1B CAMKK1 SCN1B BTBD7 WLS RAB13 DPT CD44 CD40 TMEM26 RAB3IP SRC NBPF14 DRC11 LXN SMC2 CD226 PKP2 IFI27 CYB5D2 ACHE MID1 AQP1 XCL1 CD300A LY86 CALD1 APOE PRR22 COL14A1 MT-CO3 STK38L WNT11 PIK3R3 NPAS2 SGK3 TPM4 ZSWIM6 LFNG PNPLA8 RASSF2 SERPINE1 SYNPO2 SYNE2 SEMA7A PAPSS2 ETV1 GSTA1 NPR1 RAPGEF2 TMEM255B KRT86 COL4A1 SOCS2 ARHGEF38 AHNAK PCDH7 NEK10 SULF1 ARHGAP21 LYN DDHD1 GATA2 PPP1R1A PLIN2 CTSS FHOD1 FCER1A TMEM217 CDH11 JCAD ACP5 ECRG4 YPEL2 MMRN2 RASSF6 WFDC2 PDE5A ST3GAL5 PARD6B CCDC144A CCL3 CD53 IL34 CYRIA DEFB1 HCST PTPRB NCALD TSC22D1 NKX3-1 CEP126 NOTCH4 PBK HCAR2 ANTXR2 MAF SORBS2 LRRC32 CCT6B MFGE8 CNTN4 CFP TET2 PRKG1 CP SPINT2 WTAP BNC2 SGCD CD33 GSN WDR54 PCSK5 KLK10 TBX2 STARD8 IL17RB BTG1 CD93 DCLK1 ANK2 PDE4A SCD5 MARVELD1 SELP SYCP2 CYGB GPX3 CLEC14A MT-CO2 CNTN2 TSKU MS4A6A ZNF415 FAM89A GPAT3 SMOX ADRA2C IGSF22 GLDN PPFIBP1 SNORC DIPK2B ELF5 IL2RB ELOA CPE UBASH3B SHISA2 MAPKAPK3 PPARGC1B HM13 PRRC2A MFAP5 CLEC5A ANKRD28 FOLR2 ARHGAP29 PCDH18 CSRP2 TNFRSF17 MID1IP1 PTGIR POSTN SFXN5 CENPL HGF TNXB C3AR1 RAB7B PCDHB2 ATAD5 ARHGAP24 SAA1 RERGL NCKAP5L USP53 RAB32 TBCEL PRDX4 SH3TC1 PGAP1 MMACHC NRN1 PRDM5 AKR1C1 ACSL1 GLI3 HLA-DQB1 LST1 LUM CHRNB1 NFKBIE BLZF1 UNC5B RASA4 FGF7 TCHH PPIF EGR4 EDN2 TCF15 ATP1B2 LGALS3 TJP1 TLE4 PCDH17 TAF9 ACTB MSI1 SLC40A1 DCN LY6E ARHGAP10 MYBPC1 FRZB TFPI2 CD1D TAF4B CMBL ATP1B3 SLC25A19 LAMA5 MYO5A S100A11 CCL5 ENPP2 CCL3L1 NAV2 DEGS2 C19orf33 HEMGN KIAA1217 F13A1 POLR1G GFRA1 USP21 CD40LG SLC39A8 EPB41L2 COL5A1 HS3ST1 ZSCAN30 SVEP1 MEDAG RFLNA NTN1 DMXL2 LPXN MT1A PPP1R9A ARPC2 SH3BP5 KDM5B ADRB2 CSF1R COL5A2 FADS1 GAS1 LGALS9 CDH13 GGT1 PLIN3 KRT14 BGN NR2F1 S1PR5 MPP1 CTTNBP2NL VENTX MON1A NUCB2 CD72 C3 KIF18A KRT15 EGFL7 MSX2 PLD3 BBOX1 NCKAP5 SLC16A10 NCEH1 SIGLEC1 KCTD5 HLA-DRB5 SOX18 SIRPG TTN AOC3 NAF1 MNDA TRIM47 SERPINA3 TXNIP COL6A6 SLC4A8 TNS3 GALNT6 SELENOW CTTNBP2 BASP1 ZNF165 ADGRE2 HMGN2 FST POU2F2 CDH23 SCML1 ZNF267 PTPRG LOX FAM111B NCR3LG1 ZFHX4 ZNF546 DAB2 TP53BP2 JAG1 ZNF503 LIF DOCK6 CYBA PARVB NAGA SSR4 TREM1 FLT1 RARRES2 ALDH1A1 C2orf69 SCARF1 STOX2 ARL15 FNIP2 SMIM3 PDZD2 ZMAT3 ABCA10 MAP1B TOR3A HSPA4L MACC1 MYRIP FIGN OGN SPINK2 RBP1 NRP2 JAML CD79B IFITM1 IL1A ALOX5AP CNTNAP3B FCER1G CRIM1 RBBP8 ZNF839 GAS7 KLHL15 CLMP TLR4 RGS1 IL1RAP DACH1 MARCO CCL4L2 LAMA2 ADGRL3 OSMR AFMID FTL CA4 PID1 TIMP1 MCUR1 SYT1 ADAM15 ADAMTS9 PYHIN1 IGFBP7 LY9 ATOH8 NOVA1 HLA-DPA1 FES OAS1 PLA2G7 COL6A1 MIS18BP1 EPHA2 CTSL GREB1 CELSR1 CD2 FOXO1 ITM2B SLC2A3 PLCG2 CCRL2 IFIT3 TIMP4 SLC25A37 NTRK2 SDC3 TCF7L2 ATP2B1 SYTL4 SMOC2 CD68 ASS1 COL3A1 IGFBP2 MEF2A TGFBR3 PSMA6 PGR AGR3 SRGAP2B CLSTN2 C3orf52 SLC25A30 SDHAF1 STC1 APOLD1 DLGAP1 IGSF10 FXYD1 PTAFR LILRB2 TBX1 GPR65 C1R TRPV1 LRRTM2 LCP1 AQP9 SESTD1 FAM20C LOXL4 CLEC4E GFOD1 TMEM106A IRF4 RAMP3 ARID3A TFEC LIMCH1 PTGS1 PDSS1 SPOCK2 CDR2L GNG11 CCN5 GPC4 DSP COL1A2 RPGR FAT4 FAM3B SGMS2 IL22RA2 POLK SLAMF8 CHRDL1 SLC7A2 TCN1 TFAP2A NRGN PROM1 MCM8 HLA-DQA2 TIMP3 FOXA1 NHERF2 KLRG1 CTSZ NNMT IER5L PLA2G4A NES DSE FRMD4B ADIRF KIF16B LEPR APOC1 PIK3C2G MED24 CCL8 PHF13 EPSTI1 CDC42EP3 PLEKHH2 ARSJ CA2 NR4A3 HMGCS2 MS4A4A SASH1 ANXA5 ELOVL2 COL6A3 TANK CCDC170 TENT5A SASH3 ITGA2 DERL3 PCLAF CALCRL OVOL1 TLCD5 MRC2 WDR43 ELP3 LAIR2 ADH1B PRTFDC1 SOX17 OTUD4 STEAP4 NDRG2 JAM2 NINJ1 PLAC9 SH3RF1 ABI3BP SLC26A3 ACSL3 MMP19 PLAU MDK CAV1 RNF144B ERG PBXIP1 NRIP1 CXCL14 SELE PDLIM4 CYYR1 MTSS1 TMEM38B SLC9A1 KIF20B HSPB6 SPNS2 CD300E MPZL2 S100B RBM47 LAIR1 ZNF623 ARRDC4 MT1F CD69 HRCT1 DAAM1 CAPN8 FN1 SHE MACROH2A1 ADGRE5 SH2D1A FIBIN ITGAX FILIP1L PTPRE MYO1E ETNK2 PRR4 SERPINA1 ZBED3 THBS4 DTHD1 THBS1 COL4A5 NGFR FAP PPP1R14A MYBL1 PTPN14 RDH10 BMP4 SCARB2 SLC43A2 ECSCR IL1RN ARFGEF3 MAPT FKBP1A MT-ND4 TAMALIN RAB20 STC2 NBN EVI2B PI15 IL6ST KLK11 GIMAP6 NEGR1 CMYA5 HSD3B7 TTL MFSD2A FAM43A RND1 MT2A FCGR3A SFRP2 CADM1 TNFRSF10D KLRD1 HEY2 LGALS2 AVPI1 ARHGAP18 SIN3A PYROXD2 MT-ND3 PPP1R2C SYNPO ESRRG CYP1B1 SOD3 TLR2 GHR COL15A1 LCAT CS VLDLR FILIP1 CTSB CRISPLD2 ENG LRP1 IL13RA1 CLU PTTG1 CAP2 PRICKLE1 CLDN8 ADAMTS2 ITGA3 TMEM273 FMO2 CD34 LMOD1 LIMS2 PALMD WNT4 IGFBP3 SDS IGFBP5 INHBA RCN3 KRT80 UACA CD8A HOXC9 NEDD4L AQP5 KCNJ2 C5AR1 CAMK2N1 PTGS2 TMSB4X ANGPT2 HOMER1 COLEC12 ITM2A SPTBN1 CCDC68 PROCR LIFR ANKRD30A KIF12 PRSS8 CAVIN2 PTN LDB2 ELOVL7 CD84 ADAMTS15 PTGDS PSCA FLNA EFNA5 RCCD1 SPRY2 FGFR4 THSD4 CFH KCNMA1 DSEL LAT2 RCAN2 C9orf43 UTP14A SBNO2 CD63 SPON2 C1orf21 LRTM3 PDZRN3 GLRX ZEB2 OLFM4 HIF1A IL4I1 TSPYL2 PLXDC1 CA3 GIMAP4 LILRB5 GIMAP1 FANCM RAP2B ZNF778 SULT1A1 KRT18 CTAG2 MILR1 HEY1 BID NINJ2 PLD4 PIP CHML SOX7 TSPAN13 QPCT CYP4X1 NLGN4X PRSS23 ADGRG5 THBD BRCA2 SAMSN1 SLA HLA-DPB1 ATP6V0B CHRNA5 BLNK RHOJ CSF3R PIWIL2 GLA CCNA1 PGM2L1 MRC1 GPR35 ABCG1 SRPX NQO1 DEMA1 CSF2RA CASS4 ICAM4 SERPINB9 SPAG4 SNAI1 TTYH3 FBXO22 SHROOM3 FOSL1 TIAM1 IL7R BCAT1 ASAH1 CD36 GSTM5 MT-ND2 PCOLCE2 COL6A2 RHOQ MXRA5 PPIL6 MITF SVIL HEG1 FBLN2 SBSPON ABCA6 MT1E NLRP3 PCDH9 RP2 FAM110C CST3 KCTD12 MSRB3 AEBP1 HCLS1 ATF6 PDE2A CYP4B1 KCNK6 MAP2K1 ADAMTS1 SPRY1 DAGLB FURIN SSTR2 FRMD4A HELB DLK1 TPBG GSTM3 PHF23 EVA1B ZNF385A PI16 INPP4B LOXL1 CHPT1 CTSK MAP3K9 PTHLH MPZL1 FCGR1A PDGFRB ITGA6 NRP1 VEGFA THSD7A PAPPA CNN1 DMD KANK3 TRPS1 CD27 PODXL MANBA UBFD1 PODN ERC1 WDR7 GAN RASGEF1B VSIG4 SCGB1D2 OLR1 FBP1 FCGR2B AK5 ZHX1-C8orf76 SAMHD1 OLFM1 CRTAM TNFRSF10B TMEM51 SLC4A10 PNP GPIHBP1 ABCA1 CTNNB1 NEBL JDP2 ATP6AP2 ERBB4 CCL22 ABCA9 COXFA4L3 C11orf96 RHOBTB3 C1QC NRG2 EPB41L3 PDE1B PLN PSAP SLC7A8 ANXA4 USP30 ERBB3 TPPP3 KCTD1 MT-CO1 COL4A2 COXFA4L2 FKBP11 CD300LB TM6SF1 NAALADL2 ATP1B1 CYB5A GZMK LRRC4C ADAM9 ARL4D CDC42BPA FAM53B S100A6 KLRB1 CATSPERB VASH1 MYBL2 NPC2 DCX CDH5 ACTN1 PRRX1 SHANK2 SLAMF9 REEP6 ZC3H12D CTSV IGF2BP2 RASEF MYCT1 SYNM TKTL1 NBL1 DENND1C EMP2 PECAM1 DLGAP5 GGT5 CELSR2 ARAP3 ZBTB20 RNF39 ABCC3 CCL4 FSTL1 SLC39A6 PILRA CRIP1 LAMA4 OGFRL1 DPY19L3 TNFRSF9 IL15 MEOX1 PTGER4 IL10RA EFEMP1 CST7 BLM SEMA3C PLPP3 DENND3 VMO1 MTHFD1L BLVRB P2RY14 IL33 RAMP1 LSMEM1 SLCO3A1 YIF1B FLT3 NABP1 CDO1 FGL2 ADAMTS4 LDLRAD3 MMP16 STAB1 SDC1 CSF2RB IGF1 ANKRD36C CXCL17 PTPN22 MLPH TMEM176A TNFAIP8 ARRDC3 RNF130 SCARB1 ITGA5 AFF3 B3GNT5 CXXC5 ARHGAP23 ELN CHN1 SLCO2B1 KLHL21 SEMA6A LRRFIP2 MGST1 LAMB1 FGFR1 SH3BGRL3 CLEC2B FMOD ARRB2 SLC35B2 CD300LG AURKA LRRFIP1 AARD ATP13A3 LHFPL6 HOPX GPR171 OPN3 H2AC25 MT-ATP6 ITGB6 AHNAK2 MMP9 PNMT CXCR6 P2RY13 KCNN4 PDGFB CREB5 ANPEP IL18 SLC8A1 C17orf67 KNL1 HDAC9 SLC34A2 CHST7 RASSF4 OLFML2B PDE4DIP PRLR BMPER VEGFD TFPI ITPR2 SCIMP MEX3B ZNF577 PTPRT SLC16A6 FZD3 PDZK1 LRRC75A VTCN1 NUDT4 MYO1G PLAAT2 CALHM6 MLXIPL RBPJ CD70 RAMP2 DPYSL3 SLC4A7 SHOX2 IDH2 SAMD3 HYAL2 ZNF184 ACTG2 LAMC3 CREBL2 ENC1 TPM1 CLDN15 CRYBG1 ALCAM CLCN5 MAP4K4 SDC2 SEC11C EFNB2 CYBB NUAK1 CD79A RNF125 NCCRP1 LAMC2 FAM107A RHPN2 CITED1 HBA2 IL18BP SLC15A2 SORBS1 CXCL5 LRRN4CL RNASE6 TNFSF13B FXR2 MUCL1 ZNF678 HIC1 PIGR MEF2C NCF1 VIPR1 CYSLTR1 CRABP2 USP13 MSR1 ACE SDF2L1 HCK ARHGEF40 DOCK4 MCTP1 FHL1 PLEKHO1 KLRC2 SRGAP2C CYBRD1 GZMB SEMA3G ITIH5 BTNL9 AQP3 H2BC9 SRARP CPEB4 GPR183 ERBB2 PLXDC2 HEATR5B TFF3 TMEM61 USP6NL TASL XDH IRX3 GK PARD3 FAT1 TBX3 CAPN6 GAL3ST4 FERMT3 F8 CD109 GUCY1A2 IGFBP4 GZF1 FSIP1 GLUL PIK3R5 HLA-DOA NID1 DOCK1 SCGB3A1 PDGFD ID4 PHACTR2 CLDN10 CAMSAP1 PTCHD1 TNFRSF11A MT1M FTH1 ECM2 DNAAF1 NAV1 DNAJC12 PMP22 EMP3 NCR3 KBTBD7 FBLN1 TSHZ2 GMFG RUNX1 LYZ TMEM213 IFNG EMILIN2 STAU2 TMEM107 CHI3L1 LRG1 ZNF555 BBS10 SPARC CD244 MAP1A PROS1 RUNX1T1 LILRB4 TCF4 PLEK KCNAB1 BATF SIGLEC10 LTF RAB7A LRP2 FBXL18 NECTIN2 ZNF562 MUC16 ABCA8 SH2B3 HAVCR2 TINAGL1 RAB31 DHRS3 LURAP1L GRIN2B DUSP23 CXCL12 THY1 ADCY4 AP4M1 CPNE8 MYO6 RABEP1 GUCY1A1 SNCG EFHD2 C1orf162 HAS2 CLEC12A DDR1 ALDH2 CYP2S1 OTULINL LIAT1 SPINK8 MALT1 KRT81 NFIB DUSP10 ARHGAP42 ACTR3B CFAP70 MYH11 CD248 SIX4 KLK8 NEXN CNN3 DNM1 TCOF1 FCN1 ITM2C COL18A1 KRT6B FCGBP GLYATL2 LTB ASGR2 ACSL6 LCP2 FABP7 PKIG EFHD1 SCARA5 FGR KDR ZC3H10 FOLR1 FPR1 KYNU TMEM88 INSR TFRC TGFBI SPIN2B CD8B CENPF SELENOP AP1S2 MIMS1 PLCB1 HLA-DRA IL1R1 PEG10 EGLN3 DZANK1 MARVELD3 MGAT1 MYLK BCORL1 IL1R2 ZNF90 SETBP1 SPP1 IKZF5 ITPRIP MT1X HSPB8 FABP5 MME RGS5 MSX1 HPGD TRIP10 HAS1 GNA13 CSF1 ADPRH NFKB1 GZMA CCDC136 BHLHE41 ALPK3 TM4SF18 LGALS1 CX3CR1 CD163 MS4A7 IL23A GLT8D2 PPARG CC2D1B HMOX1 CD38 ANKRD18A GPC3 MIA ZBTB16 GPR34 NTN4 ITGB2 LMO3 GZMM CTLA4 CCDC34 BICDL1 RNASE1 GALNT15 SCGB2A2 MALL TMC5 FPR3 FAM20A HLA-DMA MTMR11 RIPOR2 F2R VWF IL20 CA12 MCAM ZNF234 PRR15L ZBP1 PCOLCE RRAD SEMA5A CITED4 TMTC1 CCDC74A EZH2 CABYR CIITA COTL1 CARD16 CEP97 G0S2 TPM2 MUC6 SPARCL1 MROH1 DENND4A PLPP1 ARHGEF39 EDEM1 SLC22A5 UGCG INHBB GDF15 CHRM3 ADGRL4 WDR11 FBXO16 ESAM HLA-DRB1 SPRED3 TMEM176B OMD IGF1R GNLY RASGRP2 MEGF9 PKIB MAST4 S1PR4 LIPA TIMP2 ATP6V1H CD28 GFOD2 GIMAP8 RBPMS P2RY10 ANXA8L1 CH25H GM2A HTRA1 LYVE1 FCGR2A NFIL3 SPI1 ITGA1 ME1 SLC15A3 GEM TNFRSF18 FBN1 IRX1 IRAG1 IL6 PROX1 DUSP4 KIT CD276 ZNF385B TCEAL9 THEMIS2 SDCBP PCYOX1 MAGED2 CR1 WARS1 TFCP2L1 CD86 SLC5A3 TFF1 CLDN11 SIRPA FPR2 SCGB2A1 CALB2 NXN METRNL DHRS9 CD83 PGRMC1 KCNN3 IGSF6 EHF MECOM HLA-DQA1 CLDN5 KLF7 CHST11 APP KIAA0040 GLIPR2 CDK1 S1PR1 OLFML3 DCAF4 CD1C ACVRL1 ZBTB43 RAB42 GIMAP7 ADGRF5 SYCE1 JCHAIN HBA1 ANGPTL1 GAPT MUC15 GRN CLGN ANXA2 LYPD6B ELAPOR1 MTHFR C3orf62 MARCHF1 BCAM CCR1 PPM1N TBC1D9 FNDC3B IFI44L TSPAN1 AKAP13 ACSL4 UPP1 ANGPTL4 GADD45G TIE1 EPAS1 FBXO36 CD7 MAOB PDGFRA RASSF3 CPA4 PRF1 ELL2 MT-CYB CHRDL2 KLRC1 SOSTDC1 SLC2A9 BIN1 TXNDC15 SAXO4 IFT88 SERPINB1 CD1E H2BC18 VCAN MAOA STIMATE ADAM10 CDH1 BANK1 APAF1 MERTK RPS6KA2 CREM CPM SNAI2 STAC2 MAP2 LIPH ASAP2 TSPAN7 SNX10 NSUN6 SLC19A2 CXCR3 CAVIN1 MFAP4 RGMA SLIT3 SYTL3 SPAG9 PAWR TYROBP GINS4 CLCF1 C2CD4B RGL1 CCDC88A XCL2 ADAMTS5 POLG2 EXOC6 DUSP6 CD74 SEC23A GRB2 IKBIP RP1 RHOU ROBO4 IRAK3 A2M MYCL CYTL1 BCL2A1 CA8 EREG TXNDC5 FGD2 NCF4 SLC12A2 FOXQ1 KRTAP2-3 MFSD1 CENPE PODNL1 LRRC26 TIPE3 MT-ND1 OTUD1 LPCAT2 LMCD1 CKLF PDK4 ADAP2 RTN4 DAPP1 ANGPTL2 CSTA ARPC3 THAP2 BRINP1 FZD4 TBXAS1 C1QB ST8SIA6 SERPINA5 FBLN5 PHACTR1 TMSB10 TNC RILPL2 C1QA HOXA10 ZFP37 PLAC8 ASPN DAB2IP REV3L SYT12 HAPLN3 COBL STX11 LIMS1 SPINT3 SELL VCL CPNE5 CDS1 DGKI HPSE RNF32 TWIST1 CPVL MAN1A1 FASN NEFM IFI6 KRT17 HACD3 AIF1 RNASET2 MT-ND5 SERPINE2 CCDC107 SYK CD4 SLC31A2 WNK3 FABP4 SERPING1 LACTB C1S AGR2 CLEC10A ENTPD1 REEP1 CCL14 IL10 CMC1 CD300C LASP1NB AKAP19 S100A1 CCR7 ACTA2 CDH6 MYB TOX3 OPRPN VDR FAM234B TNFSF10 PDE7B GZMH FCGRT SLC8B1 ZYX ARHGEF5 MZB1 PRDM1 PSMC3IP ICOS H2AC6 SLPI IGFBP6 NCAPD2 CCDC40 PLTP HTRA3 COL8A1 COL12A1 SLC5A1 ARG2
Column: mmc4.xlsx-S3A-Expression-Gene_Cell_ID

Genes (1513): PPP2R5A STK3 SCYL3 DDX6 LAT2 VCL HAUS6 WDR18 SEC24C ATP10D SEMA4C SNAP23 SYNRG ITGB5 SPAG1 MRE11 SNX7 LAD1 CDC42BPA TMEM237 MGA RAB33B COPB1 CDC42BPB SLC43A3 PIK3C3 CHERP PPFIBP1 NUP50 TOR1AIP2 CSNK1G3 ARHGEF11 ZDHHC5 DDX1 LAS1L ITGB1 DNM1L SYDE1 XRN1 USP6NL SIPA1 CORO1C PARP9 ZNF185 ARL6IP5 UQCRC2 VPS37A SNRPD3 INTS13 EFNB1 HP1BP3 SCFD2 ARF6 AFTPH PRKDC FERMT1 WDR20 BMS1 PRAG1 HSBP1 SMCHD1 S100A6 CEP350 PMS1 TAF15 TOP2B CDC73 PPP1CA GAPDH CCT5 SLC37A1 ZNF687 ABLIM3 COL17A1 TNRC6B CDCP1 PIK3C2A AMOTL1 EPB41L1 DDX21 MAP7D1 DIDO1 ACACA AP3S1 PKN1 STAT3 CTTNBP2NL KRT8 USE1 PARP1 ZNF207 TACC1 SLC38A1 UPF1 ELOVL1 TLN1 C2CD2L YTHDC2 GRAMD2B RAI14 PDLIM4 GOLGA3 RPL5 SNX3 ITSN2 BEND3 PPL ABCF2 SDCBP STRN ARHGAP21 SAFB2 RBM39 SON RPL6 EMSY CEBPZ NHSL3 GNL3 ATP5F1C ACLY RETSAT HSPD1 SNRPG PLXNA2 CDK5RAP3 KMT2A GGA1 RPS12 KIF14 SREK1 MAP1B NAV2 ACSL4 HEATR1 HADHA PKP2 WDR36 GCC1 RPL13 DSP MMS19 VAPB EPS8 PODXL TAB2 ERBB2 PRPF4 EEF1D PCDH1 RPL30 SERBP1 SLC12A2 ARFIP1 MET ABCC3 MEAK7 STBD1 TNPO1 BCAP31 EIF2A PRDX3 SRGAP2 DPYSL2 RPS8 ERO1A NUP54 STIM1 SRP9 TANK CAMSAP3 EPB41L2 TMCC1 DDX52 U2SURP SUPT5H CLTB RPL10 RPS14 DIABLO ACAT1 USP15 IFI16 H1-5 LMTK2 NOP58 C21orf91 RUVBL1 PNKD FUBP3 CPNE3 RAB11FIP1 ITPR3 SLC23A2 TCF20 COBL BLTP3A UBAP1 DOCK7 SRPRA ABLIM1 RPS11 SLC22A4 PHLDB1 DBNL SYMPK ITGB6 KHDRBS1 DSG2 EEF2 STK25 FLRT3 THSD1 PPP1R15B ARCN1 HNRNPUL2 HPS5 RDX THRAP3 NUCLEOLIN HELLS FLOT1 ARHGAP1 SRRM1 GOSR1 EIF4B RAB21 GPRC5C LNPEP DLG1 SLC2A1 ANTXR1 MOB3B CDK13 CDCA2 CPT1A BUB3 NAP1L1 RAB3GAP2 SNAP47 TC2N MIA3 TRIM25 CCNY ERBIN DDX10 NAV1 NUDT21 GIPC1 PLEKHG3 PNPLA6 SLC38A2 SLC4A2 VRK2 DDX50 JAG2 DENND2B NPTN DNTTIP2 PLCD3 CPSF6 NHS GTF3C1 ANKRD17 ARID1A TRAPPC10 TRAPPC9 PITPNM3 MAP4 CNOT8 ZDHHC20 THOC3 CCDC50 NUP153 LDLR ACTN4 FKBP15 SEC61B RPS9 KIF13B GPATCH1 BAIAP2L1 RICTOR KRT10 NFIX MACO1 HLA-A CEMIP2 APH1A MB21D2 NEDD1 SLU7 AGO2 GATAD2B TDRP TMEM165 ANKFY1 CCDC25 LARP4 TAGLN2 EPHA2 CCT7 CLDN7 RPL15 CDC20 LAMTOR1 GTF2A1 DNAJC17 STK11IP NAT10 C6orf132 DIAPH1 CD99 MYO15A ITGB4 TXN EPS15L1 NR3C1 TES GPATCH4 STIM2 NCOR2 PTPN1 ADCY9 SVIL SCAF11 RAN GAK HNRNPK ELAVL1 RRBP1 AKAP8 WWOX VPS13B FLRT2 KIAA1217 MED23 COBLL1 FAF2 KIF11 LRP8 SMARCA5 PPIA DHX38 HSP90B1 HMMR RPS7 SLC9A1 CAPN15 ESS2 NBN RPTOR SLC22A5 SLAIN2 SLC7A2 GTF3C4 SPTAN1 STK24 HNRNPDL ADGRG6 NUP98 DSC1 MYH9 MYO1D RALGAPA1 GTF2F2 PPP1R13L NOS1AP RPL13A EXOSC10 UQCRC1 RHBDD2 TNFRSF10A PAK2 TARDBP KIRREL1 NIPBL CTDSP2 CAVIN1 BICD1 HNRNPH3 ANXA1 TTK MACF1 NUP62 ANKRD28 TANC1 OFD1 HSPH1 SLC25A3 CCT2 MTOR SEPTIN10 ZNF318 RC3H1 SEPTIN7 OCIAD1 ZYX EDC4 SNRPB IPO7 LZTS2 UNC45A PSMC5 SLCO4A1 PRSS1 MYO1E PRDX6 ARHGAP39 TRAP1 ATP9A IGF2R ITGA5 SH3D19 DUOX1 KIF20B KHSRP KRT7 SNAP29 STOM PATJ ACTN1 PTPN14 CRIP2 RPL24 IFNGR1 EXOC2 HDLBP UTRN NUMA1 EIF3E EZR HELZ ARHGEF10 SEC23IP RBM5 HNRNPR THOC2 LEO1 LRCH1 EHBP1 YIPF3 SLC12A4 DHX15 KTN1 RSL1D1 SLC7A11 MTR VIM CTNNAL1 ABCF1 AP2A2 WDR3 RRP12 CCDC138 CRCP HSPA9 SLK CHD7 TRIM33 JAK1 REPS1 MYOF TWF2 CELSR2 USP5 TNPO2 PSMD2 KPNA4 FBLIM1 LYPLA2 KRT14 PLCB3 KPNA3 EEF1A1 G6PD MYO3B ATXN1 TIMM44 AKAP1 PPP1R18 MYCBP2 TEX264 PLEC PHB1 PARD3 SND1 TMEM201 UBXN4 ANGEL2 PCBP1 GTF2I PRRC2B DHX36 PDCD10 PLEKHA5 PTPRA RPS23 SYTL4 PCM1 PXN CSRP1 RPL18 COPA AKAP11 CTNND1 YLPM1 PLXNB1 STXBP2 PRPF40A EPB41L5 HM13 TNS4 RBM10 HSPA5 PLAA CAV2 NPM1 DDRGK1 CAVIN3 TFDP1 RPAP3 CTSC S100A2 EIF4A1 PARP4 NEO1 NNMT TBC1D23 SH2D4A INTS4 EIF4G2 RUFY1 RPS4X TRIP6 LPP DDX3X FLNB TPX2 UFL1 KRT6A CHMP7 ITPRID2 TXNDC12 KRT9 PCNT ILF3 DAAM1 SF3A1 TENM4 EIF4G1 RBM14 NECAP2 TACC2 NOTCH1 CSTF2T SLC26A2 MGST3 CPSF3 MINK1 ADNP ANAPC1 HNRNPUL1 RAB27B MBOAT7 ARFGAP2 SYNCRIP FHIP1A XPR1 S100A10 RHBDF2 NECTIN2 AFDN JPT1 TTC1 MTA2 CNP ABCC2 ELP4 B4GALNT3 AP1B1 FRMD6 DMD PRPF8 KRT16 PARVA MICAL3 MGST1 STRN4 CAP1 AUP1 RFC1 RPL14 SNRPE ADD1 CTTN PMPCA MICALL2 ARL15 STX10 DDR1 STX5 SOWAHC STX4 SRP68 AP2B1 SEC24B VPS39 KIAA1191 SLC20A2 AHNAK MYL6 MTDH WDFY1 PPP1R9B PCNX3 SCYL2 SLC25A1 ABCC1 KCTD3 GTPBP4 SLC25A5 AKAP12 KCNN4 MAP4K4 IREB2 INAVA ARHGAP32 DHCR7 NOTCH2 SLC29A1 CKAP5 ASCC3 TOR1AIP1 SCAMP3 DIAPH3 CCAR2 HSP90AA1 CYLD EPS8L1 BRCA2 NOL10 PTPN13 GIT2 AP1G1 TCERG1 ZMAT2 CC2D1A BUD13 SSRP1 SAMD4B PAK6 GGA2 ANXA11 RANGAP1 SEPTIN9 STXBP4 CUX1 CAPRIN1 SEC31A GOLGA5 EIF5 ZFP91 CAMLG NECTIN1 FLG2 KIAA1549 DSC3 MYO18A TXNDC5 PKP4 CCT8 FAT2 CHMP4B HMGN2 SLC20A1 VARS1 KRT1 TRIP4 RASAL2 ATP2B4 KANK2 CKAP4 JPH2 SLC30A5 YAP1 PTPN12 MTCH2 UBIAD1 PRP4K NUP160 NFIB MYO6 SDC1 CPEB4 PALM2AKAP2 SRSF11 PKM TNFRSF10B TOP2A PDCD11 STAT2 RPS15A ANLN CTNNA1 SLC4A7 MBD3 DOCK6 ATP1A1 IQGAP1 TENM3 CLASP2 TMT1A ADAM9 S100A14 FUBP1 INTS6 IK TBC1D2 STRN3 KRT2 SLC16A3 APBB2 IL6ST HEATR5B GPRIN1 SNTB2 RPL28 CEP97 ACOT7 NUP155 HACD3 FLOT2 WDR11 FOSL2 LBR PLEKHN1 TAF4 CNIH4 TFAP4 RELCH EIF2D BCL2L13 SOAT1 RHEB SYAP1 DOCK9 ADIRF CARD6 VPS13C C1orf226 BLTP3B SEC22B TBK1 RAB35 NEXN SPART DDX46 TNRC6A CRYBG1 LSG1 PTPRM RAB11FIP2 ORC2 NBAS RPS27 EMD SLC16A1 RAB18 ATP6V1A PRIM2 SBF2 ADCY7 DTX3L WDR43 ANTXR2 PRDX2 SRP54 STK26 NID2 ACIN1 BLTP2 CNNM3 SH3KBP1 IFIT5 TBC1D5 ORC3 CLMN HK1 ZMYM4 RPF2 GORAB PEX19 MARVELD2 PODXL2 SEH1L SERPINH1 SPECC1 PLIN3 ANKLE2 PRPF3 TMPO PICALM SNRPD1 LGALS1 CNOT12 IGBP1 EFHD2 SRRM2 RPS2 TMF1 LASP1 TMEM33 DDX17 ELMOD3 TASOR2 TBC1D10B RAB3GAP1 VAMP8 TRIP11 LDLRAP1 RP2 ARF4 SEC61A1 BUB1 CNNM4 ZMYM1 SYNE2 NUP107 NUDC ABI1 SF1 ZNF281 KIF16B BAIAP2 CHAMP1 PTPN11 CD2AP THADA RASA3 MCM3AP RSPRY1 EGFR SQSTM1 TOP3B NOSIP NONO JUNB SLC25A6 SRP72 RASSF8 DEPDC1B NCLN SNRPF SLC30A1 CHD4 ATP11A PLEK2 ATXN2L NUP214 TNK1 LLGL2 ANAPC11 EFR3A SNCA SIPA1L1 STRIP1 RPL8 RAPH1 CEP55 EPS8L2 RPL11 ESYT1 SLC75A1 MTFR1L RPS26 EPN2 VPS45 RPS24 DDX18 L3MBTL3 DDX31 THBD CCNT1 STX7 MCC DST CXADR CEP43 U2AF2 KIF23 SLC39A10 CLASP1 DCBLD2 AAK1 CDKN2AIP ERCC6L XRN2 UNC93B1 TRIM28 ABCE1 DPY19L1 TUBGCP3 CAVIN2 PPP1R16A DTNB EIF3A SFPQ SUGP1 MLPH DCAF13 RPS6KA1 DERL1 UTP14A BCLAF1 C2CD5 PEX14 BAG3 CELF1 CCNB1 SEC16A PDAP1 HSPA8 SQOR PRDX1 CEP95 CDCA3 SLC25A4 PDZD2 ARID2 EPN1 USO1 SACK1G HNRNPA1 RALGAPB CAT C17orf75 OSBPL11 LSR ARAP3 SSH2 AP3B1 SF3B2 EXOC1 TUFM RAB11FIP5 RPL21 TPRA1 FGD4 PKP3 CAMSAP1 CNN2 GPRC5A PLSCR3 AFAP1 TNS3 RAB29 CAPZB MVB12A LAMB3 PLXNB2 TYK2 GPX1 ADD3 ZC3HAV1 RBM17 PCCA INCENP HNRNPU PTBP1 TELO2 PCBP2 EIF3G TTC7A AHNAK2 SART1 ENAH SLC4A10 ICE2 YWHAZ NF2 PLXNA1 NOL6 BMP2K NPHP4 DROSHA RPL19 TCOF1 HRNR PLEKHO2 C1orf116 FBL VDAC3 TMEM87A RINT1 FUS EVC2 ROBO1 CHD1 DRG1 CASK RPL7 PDIA3 SACK1B VANGL1 PPHLN1 VPS11 LIMD1 EPB41L4B CEP170B UBXN8 NUP133 CALML4 SAFB DDX60L ARAP2 ANXA7 RPL34 RPL18A MISP RBSN STX18 KIF5B DSG3 PLEKHA7 MED15 RPL22 TTI1 USP10 EXOC3 EHD1 STAMBPL1 CD276 PUF60 ATP6V1E2 MYBBP1A PLEKHA6 RPS3 POLA2 ARFIP2 RTRAF TRIM29 AHCTF1 SMC1A GARRE1 KNL1 RBM23 RNF121 KMT2B CSN1S1 SLC7A5 CDKAL1 GIT1 GIGYF2 SCFD1 UBTF LEMD3 ETF1 MTHFR RACK1 POLR1B PPFIA1 RANBP1 PPP2R2A GOLGB1 BAZ1B TASOR ATP2A2 FNDC3B ATP5F1B ATP7A LARS1 SSR4 ATP13A3 NIBAN2 PEAK1 ALB PRRC2A QARS1 SLC12A6 PUM1 RPS3A NXF1 VDAC2 CAMSAP2 TRIM22 PLK1 EFNB2 GOLGA2 AHCYL1 TJP1 IQGAP3 STXBP3 RPL27A DNAJC13 ZNF148 MPRIP UACA SLC39A6 PPP3CC ZNF598 ACSL1 TFIP11 CEPT1 HSD17B10 HNRNPC GBF1 CCT4 CNOT1 ZC3H14 ECE1 STON2 EPS15 S100A16 RBM22 STAU1 RPS6KC1 STEAP3 MPDZ LIMCH1 HNRNPA2B1 EXOC4 ASCC2 CD44 PCCB ABCC5 CISD2 EVI2B CKAP2 TBC1D10A CDC42EP1 STX6 ACOT9 RIF1 EDC3 LRRC59 TAF6 JPT2 POLR3F KDF1 TP53BP2 CUL4B PMPCB CTNNB1 DDX42 TPM3 SLC1A5 ARHGEF16 MYO1B RELL1 CRACDL C2CD2 RPL23 HNRNPAB SLC1A3 VPS8 TRIR ATP5PO RPLP0 INF2 EPRS1 EPB41 SNX6 KEAP1 MCCC2 KPNB1 SLC35A2 MCCC1 C1orf21 AURKA PDLIM7 DDX5 CSNK1G1 RPL4 HYCC1 EPPK1 PPP6R3 STT3A SRC EXOC6B BET1L KIAA1671 UBAP2L ITGA2 MUC1 S100A11 YIF1A TPD52L2 RANBP2 VAMP3 SNX1 ATP2B1 SNX9 LIMA1 EHBP1L1 ADCY3 EIF3D DHX37 GSPT1 KIF13A DMTN NUP58 GEMIN4 HSP90AB1 ARHGAP11A ELOA FNDC3A EBP CDK5RAP2 VAPA APC SCAMP1 RPS20 SURF4 ARL13B RPL7A HCFC1 RSRC1 RAB10 SF3B1 FMNL2 SACK1H MCTP2 RAB13 CSNK1A1 EHD2 KRT5 DCBLD1 MARCKS PPP3CA LRRC1 HNRNPD FAM114A2 FLII KLC1 DGKA HSPA1L SLITRK6 VCP TIMM50 KRT17 HNRNPH1 RPL3 PARP14 OBSL1 RPS16 RNF214 DAG1 TACSTD2 PIK3R4 PALS2 USP32 HNRNPA0 EHD4 SIPA1L3 LYN HNRNPL CEP170 PRPF31 IL40 BRIX1 SACK1F NDRG1 TOX4 SCRIB EIF3M ST14 PRDX5 G3BP1 TTF2 FAM193A ALDH18A1 NCOA3 ELP1 NDC1 BRCC3 LARP1 KDELR1 SNCG FERMT2 PDLIM1 MARK2 EIF3F OCRL LLGL1 PPP1CC SHC1 RPRD2 EIF3H MKI67 SNW1 OCLN PTK2B CEP89 PDLIM5 SUPT3H CRYBG3 ECPAS TEX2 CSTF2 SLC3A2 ZFYVE1 C1orf198 GOLGA4 AP4E1 PPP1R9A SNRPD2 CUL5 GCN1 MRPS31 ITGA6 CUL4A DENND4C RPL9 BNC1 KIF22 LDHA PYGB SHTN1 RPS28 XAB2 AKAP13 YES1 PC TUBGCP6 BMPR2 ANK3 ARFGAP1 SEPTIN2 ZDHHC14 PSD3 GEMIN5 KANK1 CSDE1 HNRNPM LUZP1 SUGP2 DLG5 OSBPL8 CCT6A PNN GOPC EXD2 MRPS21 FLNA BSG NEDD4 ALYREF ENSA MSN CAV1 SNRNP200 VEZT PRRC1 F11R BRCA1 COG1 PKN2 SIRPA BRIP1 FARP2 MAP7D3 ABCD3 DBN1 MYO19 GNG12 ESYT2 GART SYTL2 RTN4 AP3D1 SLC30A6 CS RAB14 ADAM17 POLR2D ITGAV NUP205 LRRFIP1 ATAD2 MYO1C MPZL1 ITSN1 ZC3H11A EEF1G SLC26A6 ADAR TRIP12 TMOD3 MICALL1 NDUFA10 KDELR2 VASP HNRNPF LMO7 CALD1 XRCC5 BASP1 KRT18 PI4KA EVPL PES1 C1orf35 SMG7 AP1M2 USP7 ZFYVE16 CYCS USP31 TBL3 GSR ATP5F1A KRIT1 AGFG1 ITCH PANX1 FARP1 CEBPB FZD6 IPO9 PPP1R10 OSMR CCT3 TRPM7 PRRC2C HMBOX1 YEATS2 PTPRG GNL2 EPB41L4A SF3B6 PHACTR4 FOSL1 MAVS NUFIP2 FASN MPP1 FANCI NOP56 NEB MCAM PWP2 PDIA6 PHLDB2 TAGLN LRCH3 SHROOM3 SLC19A1 SLC6A6 IARS2 DDX24 IFNA6 AHDC1 RPN1 UBAP2 ANXA2 HNRNPA3 SCEL PIGU SCARB1 MFF RPS6 VIPAS39 RBM27 PATL1 PML KIDINS220 SPTBN1 LMNA LRBA CAST IST1 PLD1 PTPN3 SF3B3 ZNF609 DHX9 EIF4G3 BANP BTF3 SLC5A3 CCNYL1 KNOP1 HMGA1 SH3BP4 CLINT1 TANC2 SH3GL1 ECT2 PALS1 TJP2 NCOR1 VPS33A ZC3H15 ARHGEF2 NUMB PDE8A STIP1 MATR3 ILK IPO8 TECR PSMD13 PPP1R12A XRCC6 VPS13A CLTC TRIM24 FLVCR1 CFL1 EDRF1 JUP EEF1B2
Column: mmc6.xlsx-Sheet_1-PreyGene

Paper: PMC11063629
